Paper: PMC9254501 (part 8 of 9)
Gene lists read by software from the paper's tables and supplementary files (Rummagene). Names were converted to human gene symbols, whatever the organism studied; row order is not kept.

Column: mmc5.xlsx-AS_events_s3_vs_s1-Unnamed_1
Caption: Table S5
Genes (2484): HYAL3, ISCU, COL6A2, HACL1, QRICH1, IP6K2, EI24, TTC31, COPZ1, SRSF6, MED17, PRUNE1, ZNF274, RGMA, EXOG, SARAF, AP2A2, DPP7, SNX16, CYREN, ZNF320, PHF12, TPGS2, MYSM1, EXOSC9, CATSPERZ, USP21, A2M, CERS4, TMUB2, VPS13B, CYP4F2, WBP1, ZBTB49, CFAP410, HSH2D, AP3S1, ACAA2, ARMC2, AARSD1, POLL, USP8, NACA, PACRGL, GORASP1, AZIN2, MND1, CDKN2A, SYTL2, RGL3, ANKDD1A, MTHFD1, PALLD, PAX6, EPB41L1, NT5DC2, SLMAP, CHD4, CENPE, CARF, SREBF2, MON2, SKP1, CLEC16A, FNBP1L, ZNF251, ARPC3, BLVRB, ARIH2, SMG1, TJAP1, GALNT11, SEMA4C, POU2F1, SLC9A8, DISC1, DLG1, PRRG1, ZNF138, SYT7, IL6R, ZMYM2, RPE, ZNF641, USP49, STUB1, SLC68A1, ZNF217, DMKN, PIGU, NUDT13, PHF21A, MAT2A, APC2, MYO9A, OBSCN, XPO4, SETD9, SLC6A6, RFNG, TAMM41, USP15, FANK1, BAIAP2L2, MBD5, VSIG10, PROSER1, EFCAB12, AP3B2, STARD8, TCF25, DPH5, LTBP1, SYNE2, WARS1, BRD1, DIAPH2, DICER1, TASP1, PSMA4, SLC25A27, PAPLN, TNIP1, IFT81, MTF2, CD151, WDR20, ELFN2, LONRF3, TRPV2, NUDT12, MORF4L2, PIDD1, RFX2, METTL15, FBXO24, ARFIP1, TARBP2, ITGA2B, ALS2CL, SLC35B1, DST, SF1, ZNG1B, STK40, MEIS3, RPAP2, SCRN3, MTX3, ZNF107, INIP, ARHGEF11, ERO1A, CHN1, MYO1A, DLGAP4, NABP1, MATR3, DNAH17, ATOSB, TMEM178A, SPATS2L, PDP1, THADA, SRA1, CNOT7, PIP5K1A, FRMD4A, ABI2, DSC2, KYAT1, FGF8, ENOSF1, KHK, RECQL4, SLC24A1, WAC, SLC30A6, IL37, ADGRL1, XAF1, NAP1L1, TCP11L2, DDX3X, MTAP, CCDC138, CENPU, MED23, SPAG5, ZNF417, NKTR, UTP4, PRORP, PRDM1, LITAF, GEMIN4, DTNBP1, RNF19A, CPNE1, HAP1, PHF20L1, KRT15, IL10RA, PIGT, TULP4, IRAG1, FKBP1A, SFI1, RCBTB1, CENPV, SLC25A23, C2orf76, STRA6, GTF2H1, ERAP2, CCM2, FXYD6-FXYD2, IFI27, AZIN1, TBC1D5, ATXN7, RALY, AKIRIN1, MAGOH, IFI27L1, PFKM, AIRIM, BCAP29, RABEPK, BCL2L11, ANKRD36B, BUD23, ALG2, PDS5A, SNAP23, SOD2, LOXL3, ILF3, MTMR3, RASSF4, SETD4, APOL1, EPHA4, GPATCH8, CEP70, ACBD4, SAFB, RBMS2, NBEAL2, CCDC150, SH3BP1, ANXA2, NSMCE2, ZNF175, RPL17, FIZ1, EML2, DCAF7, DERL2, AP1S2, TM7SF2, HSDL2, PHTF2, MKS1, VOPP1, ABCA7, ERBIN, ACOXL, BRIP1, MEIS2, RGS5, INTS11, SPATS2, PPHLN1, UBE2N, NFYC, CCNDBP1, NDRG1, ZNF263, PLEKHA4, FEZ2, FBXW10, KLHL42, SPHK2, MTMR12, AOPEP, P4HTM, USP37, ZNF341, HEATR6, ANKRD13C, GPR161, EMC10, FUS, TAF1C, ATF7IP2, TRAPPC14, ST7, TBC1D10A, MDFI, CCDC148, TARDBP, CHID1, ANKRD10, ABLIM2, ARHGAP40, DUS3L, IVD, ZZEF1, KIF27, WNK2, ZNF875, LGMN, SCAMP5, DLG2, CCT2, SLC25A14, SLC35D2, ADCK1, BECN1, MAPK12, ALKBH6, PRKCD, EBF4, ACYP1, RANBP3, MFSD12, PSMC5, AFTPH, SCD, GDI2, MUTYH, CLK1, TOP6BL, PAOX, GABARAPL1, PUM1, BMP2K, FAM161A, GTF2I, ERI2, ADARB1, ZNF652, LRP8, CFAP69, GSN, ECI2, ZNF827, CLOCK, ZNF444, GLB1L2, ENC1, NBPF3, EVA1C, RFC5, SKAP1, PGM2L1, PSRC1, EFTUD2, SUSD4, XPO6, IKBKB, ITGB1BP1, RFWD3, GRHL3, EWSR1, SLAMF7, CAPN15, DONSON, ARL13B, MANBA, CAPN10, SLC12A8, SMC4, WDR45, FKBP10, SLU7, TAF6, NOL11, SULT1A2, GAS7, TPRA1, FAM86B1, PRKAR1A, BICDL2, GAB1, CPSF7, PTCD2, ARL16, NUCB2, RUFY3, COA1, KLHL32, NCOR1, WDR41, PRELID3A, HYI, CAP1, TRIM5, DNAJB6, RACK1, NUDT5, FLII, DDX55, ACSS2, BAZ2B, TOM1L1, CMTR2, BPTF, ISG20, EML3, TSEN2, MED14, UBE3A, KLHL8, ZNF839, P3H3, STK38L, MBNL2, RAB24, EPB41L4A, TAX1BP1, CACNA1D, MBNL1, ADAMTS17, AP1G2, RMP64, PIAS2, GTPBP1, DNAJA2, PRMT2, MINDY2, PPIL3, INPP1, MYL6, ARPC1B, PTPRK, DMXL2, SRP54, PNPLA2, KLRG2, KIAA1328, AAK1, CREM, DSTYK, SLC45A1, TAPT1, ERCC3, CEP97, KANTR, NEMF, CCDC88C, UCHL5, PCBP2, TOX2, SAA2, SREK1, TMEM230, EEF1AKMT2, GGA3, LYPD6B, ZSCAN25, TDP1, HADH, BTBD3, IDH3G, ATP11A, RYK, SEC31B, C6orf52, TRIM74, DEDD2, GDPGP1, SLC22A17, SPOP, CYB5R5, TBC1D17, DDIT3, SENP5, LRRFIP1, C1QTNF6, BOK, EVI5, PHKA2, EIF3M, ABCC3, CDS1, ARHGAP17, USP30, ITGA3, VWDE, ISYNA1, RWDD1, ATP5MG, MAMLD1, DCTD, EIF2A, MRPS28, NAP1L4, S100A2, UBXN1, ZMYND8, CCNI2, ORC4, ST6GALNAC6, KIAA0232, PAX8, AMIGO2, ZNF561, METTL23, MIMS1, SLC35B2, ZNF112, PAQR3, AMT, DPP8, ITGB1BP2, GGA1, EPSTI1, ITGB1, MSANTD3, TBC1D22A, UBXN2A, INPP5K, CSNK1A1, ETV6, TIMM50, NDRG2, ODF2, GLUD1, PDIA5, SRGAP3, TMEM147, SORBS3, ADCY7, UPF3A, OCIAD2, ZNF778, RRN3, BCL2L13, RBMXL1, RPRD1A, DCDC1, ATP5MC1, KIAA0753, PABPC4, NR2C1, PDGFA, MADD, FAM13B, CYBC1, MROH7, BEND7, ZNF385A, RPGRIP1L, LMO7, MTMR11, NR4A1, ARSA, SUCO, IKZF4, DPH3, SNRK, UBP1, BEX3, EPOR, CLDND1, RUBCN, RPL10A, MAMDC4, SELENOI, BRF1, KALRN, TUFT1, ARHGAP9, USP53, GLRX3, ATXN2L, PTGES3, DNPEP, MRPL55, CDC42SE1, SPMIP5, NPAS2, MRPL47, WASF1, ZNF2, IL15RA, BAIAP2, RAP1GDS1, PBX1, TAGLN, TXK, BCAT2, SNU13, TCF7L2, ICMT, RBSN, HDAC6, EXOC7, ANKRD18A, UBE2D4, FDPS, TMBIM1, REPS1, ASIC3, SMARCD3, TTC23, PRRC2C, C21orf58, SUPV3L1, NAGK, CA8, CCNL2, NDOR1, NAA16, ENKD1, PLXNB2, PPARGC1B, GSDMD, MYL5, DPM1, SKIC3, EME2, MUC1, DRAP1, ATG16L2, PCED1A, ITSN1, YIPF1, CFAP44, VPS29, FKBP7, CASP10, ZNF551, MROH6, RCE1, PPOX, ABCB8, ZBTB44, BCOR, NPRL2, RAET1G, INTS4, BANK1, TGFA, ZDHHC24, MFSD6, PCBP4, PHACTR4, LRCH3, IL20RA, DDX46, DGKH, NAA60, RNF13, ERC1, AKAP3, CWF19L1, NPM2, FXR1, FHAD1, ELAVL1, ELOVL7, CHD3, RAB6A, RNFT1, COPS8, TMEM200A, ANKRD36C, TIMM17B, NEDD4L, USP48, TMEM94, CDC42EP1, LDLR, PARPBP, ECHDC2, MYH7B, HIPK1, DCUN1D4, SCAI, GARNL3, IGSF9, KAT6A, CDK5RAP2, LRRC23, ARMC6, BANP, TLCD3A, SH3BP2, SMPDL3A, ZKSCAN5, ANXA6, ADGRA2, NPIPA1, ACIN1, MRPS18C, PLP2, CNDP2, FBRSL1, SCAP, WASHC2A, NLRC5, SLC38A9, RBM5, NF2, ARHGAP27, AK2, KCTD17, MECR, BTBD19, MAP3K9, LPIN1, PUM2, PTBP2, USP20, RANGAP1, CNST, FCHO1, ZNF17, NAB1, RFX1, PFN2, EIF4G3, NIBAN2, ZNHIT1, MAP3K13, APOL3, TLK1, MCTP1, BTN3A3, CPEB3, SPATA20, ACD, STRBP, SCML1, TRIM37, SLC25A32, HMGN1, NASP, METTL26, NINJ1, ABHD6, RBBP9, RPLP0, FIGNL1, SLC9D1, CAP2, ZNF280D, LMBR1, PAM, NPEPPS, BCL2L2, SIPA1L1, PSME3, KSR1, VMP1, PDZD7, GRIN1, SEC16A, NPHP3, NUDT2, SLC38A2, NBPF12, TARS2, PFN4, ZNF266, ERP44, ST3GAL4, UBE2V1, EIF3H, CRELD2, SCN8A, NPIPB5, NDUFS4, CD46, SUMF2, STK25, SMTN, NPTN, ANKRD33B, PHOSPHO2, AP3D1, P2RX5, LAMA1, PNPLA7, SYCE1L, BRD8, CACNB1, NSL1, PTPN13, SGK2, COL16A1, B3GALNT2, NDUFAF5, C1QTNF1, B4GALNT3, ACADVL, THTPA, NDRG4, CLMB, MPZ, DMTF1, GRM4, FAAP24, ZNF354B, PIWIL4, PAPOLA, ZFAND5, LCOR, CSDE1, AP1M2, DNAJC10, CUL2, TEDC2, SEZ6L2, DENND1B, R3HDM1, UMPS, DEF8, ALDH3B1, SPATA6L, CANT1, ARF1, ARPC1A, SLC7A6, WASHC4, RIBC1, STPG1, CCDC120, LCA5L, TMEM126B, DRC4, RAD51AP1, CRLS1, ZGRF1, ZNF530, TADA3, SLC66A2, MROH1, SHARPIN, LRRFIP2, AMBRA1, PPP2R1B, UBE2J2, WDR90, ZKSCAN3, PARP3, XPOT, XRRA1, ANO8, SNX10, ALDH16A1, CCNY, NEK8, TKT, CCT6B, ZMYM4, B4GALT3, LIN37, BMAL2, SYNE1, TANGO2, PRPF40B, WDPCP, ZNF462, PSMD2, PPP1R7, RWDD2B, EIF3E, NDUFS1, STAG2, SUPT5H, HDAC10, ARSJ, GBP3, LYSMD2, RASL10A, MAN2C1, TEPSIN, PLS1, PLA2G12A, TCF3, LCAT, NLRX1, FAABTP, CDK20, RALGPS2, SCRIB, UNC45A, FAAP20, PACSIN2, CCDC110, PHB2, ZNF721, TMEM150C, CDK11A, SNX6, CATSPER1, CRTC2, MIS12, NLRP1, ROBO3, TPTE2, RBM39, PARP4, ZNF438, GPHN, UFC1, PAQR6, PKIB, WDR27, NELFA, SH2B1, ISOC2, ERVK3-1, ARAP3, EPS8L1, CCDC88B, B4GALNT4, TPP2, TBC1D16, ADGRG5, KLRC2, CEP170, TMEM182, CDKAL1, RGS9, SPECC1, COMMD6, ZNF678, PTPRA, ENO3, MAPK6, NRBP2, PLEC, ALG9, ABHD3, CGREF1, RFK, ZCCHC7, BBS1, INPP5J, HDAC4, ZNF846, SLC2A8, RNASEK, SH3TC2, BBC3, ADAMTSL5, UBQLN1, DUSP19, ZBTB7B, SLC39A11, MKNK1, CYP3A5, AMDHD2, SYTL1, C8G, POLR1B, PLEKHG2, CLDN15, TRPC1, GPR108, MMP17, NDUFV3, SCART1, COL9A3, EFHC1, CAMLG, MLLT10, USP45, ZRANB3, RSKR, LIME1, SLC25A26, PPM1M, LPCAT1, HERC3, LGALS9, GGCT, GLMP, ZNF557, TIPIN, SUN1, LARP1B, TMEM218, CRYBG2, LBX2, NDUFS7, SPDL1, SEL1L3, CBLC, BCAS2, ZNF226, PSMC6, OCEL1, FBXW7, LCORL, PCNT, PHC1, TMEM183A, RPS15, AGAP1, SNRPB, YWHAZ, SHF, EOGT, IL17RC, PSAP, TEX264, FIP1L1, TMEM254, TRIM3, QKI, PHF1, SPIN1, GATAD2A, NEMP1, ADGRB2, PRMT9, NEK7, RHOT1, PRRG4, MTIF2, CEP83, TBC1D13, ACAA1, LUC7L3, PPIP5K2, PAK4, SEC62, CCT7, ZNF195, TGFBR3, SERGEF, PRKRIP1, ARL4A, UPP1, DFFB, LCN2, MARK3, ZNF286A, PHYKPL, ZNF860, NEBL, CNOT1, ARPC2, RABL3, VIPR1, OSER1, PSD4, HMG20B, BCLAF3, PRRC2B, MARK1, C19orf12, GOLGB1, LBR, TMEM255B, MIX23, SLC25A43, ZNF532, COL7A1, ERGIC3, CENPK, CNBP, HOXA3, ZNF783, RFT1, BSCL2, ADAP2, PHKG2, CIB2, TFB2M, SZT2, DENND4A, TOP3B, FLOT2, USP28, OBSL1, MED24, ZBTB25, CTNNB1, TPK1, DCAF5, GALT, URB1, PPP6R3, CDK10, MSTO1, CCM2L, DYNC1LI1, ENTPD4, POLE2, PHF3, LHX6, MFSD8, NEIL2, LPGAT1, C8orf58, AP1G1, CRYZL1, MPHOSPH8, DNMT3B, TMEM116, PIGN, ZNG1A, DEPDC4, CDK7, BAZ2A, MLH1, CLN5, PTAR1, TRAPPC6A, ZNF664, TRIM16, RUNDC3A, CHST6, ULK3, PDP2, DNAAF3, NAT1, DNAH1, LASP1, TSGA10, MNAT1, SLC4A3, PLEKHD1, STAT6, HYAL2, INO80E, PYM1, ALDOA, ZNG1E, SLC25A38, ARHGEF10L, NBPF26, DDX50, SRSF10, DTX2, NAGA, PPFIBP1, EXTL3, VPS26C, LPCAT3, NAA20, SLC29A2, FYCO1, CDC27, GSE1, DHRS11, MPST, CLCN6, LRP1, ODAD4, PBX3, NUP88, PALB2, INCENP, RAPGEFL1, RPS6KB2, ELAPOR1, ZNF142, NSF, ENTPD8, LRRC49, PHF5A, SLC36A1, DERA, SNX15, S100A13, TBL1XR1, FAM168B, NDUFB2, BBS4, MAP4K2, C9orf78, WDR13, MAGI1, BCL9, IFNGR2, CDC16, ACSL3, SPIN3, COLGALT1, RPL37A, ENDOV, AASS, SFXN4, BTD, NF1, DMAC2, LTB4R2, ADPRH, ERMP1, HPCAL1, BEST1, TUBGCP4, WDR73, ZNF346, PAQR5, CHMP4A, PORCN, ARHGEF18, PALD1, SLC25A18, C1orf116, ABCD4, APH1A, CCDC163, RBM26, BRCA1, MTSS2, SHROOM1, RHBDF2, PBRM1, ADAM11, MICOS10-NBL1, NIT1, MYL12A, DENND5A, DPCD, PLAGL1, LAT, MTHFSD, TTC38, RGPD5, TINF2, FOXN3, CNTNAP3, SORBS1, SON, CUTC, DZIP1L, PCK2, MIB2, ZNF180, RMC1, CATSPER2, APC, PYROXD1, TSPAN5, PTPN4, FUBP1, TCTN1, DUS4L, C4orf36, RELL2, ALDOC, CSF2RA, BCO2, ANK3, FAM219B, APEH, HMGN3, EXOC3, RIOK3, SLC5A6, ZNF322, LEMD1, MVB12A, ZNF419, UPF3B, TMEM120A, ALDH7A1, ZBTB14, RTN2, DYRK2, LSM14A, SLC43A3, GOLGA3, PSMD1, DAP3, DDX51, ST20-MTHFS, GPHRB, KARS1, UIMC1, UBXN2B, CFAP61, ACTMAP, PSME3IP1, IZUMO4, TBCEL, RAD1, DNTTIP1, POT1, CSAD, COL4A4, CDK5, HEXD, FGFR4, SANBR, PIGH, ROCK2, DCTN2, ANAPC16, SLC37A3, MET, MRRF, AASDH, TCERG1, TCFL5, KCNH8, ZSCAN2, ACSF2, CPM, CASP8AP2, NCF4, SEC24C, FKRP, CDKN3, PPP6R2, PKIG, ZNF487, UBIAD1, OS9, MLX, HAUS4, BCAM, NFRKB, TMEM185A, FAM124A, ENOX2, ARHGAP30, SAXO4, PLPP2, ZNF283, NR4A2, DYSF, TECTA, ABHD18, CALHM2, EDEM2, CIRBP, ENTR1, COASY, BORCS8-MEF2B, CD72, XRCC3, MCM3, SHC1, EIF4G2, EP400, VEZT, TCP11L1, DRC12, DGKA, RPS15A, TENM3, TTLL3, MPRIP, PKM, LTBP4, ATXN2, HRAS, PBX4, ANKRD11, SMURF2, ZNF749, TFDP1, PYROXD2, SLC3A2, SPAG9, MAPKAP1, SH3TC1, SPEG, ZNF519, NOP58, STYXL1, TUSC2, BMP1, CKMT1B, ZNF410, DAG1, NME6, ANKRD54, ZBTB37, PLXNB1, OAT, PCNX4, CRTC1, CRIM1, LGALS8, HMBS, BMAL1, DEPDC5, CMTM8, PGAP1, GPI, PICALM, IFIH1, RER1, BFAR, MPP2, STK26, LOC102724594, CTTN, CHRNB4, KIZ, LMLN, ZNF276, DCAF17, TRDMT1, CTSB, SEC22C, CACNA1H, SAT2, DOCK6, HMGCR, MTFR1, PTP4A2, MTERF4, MAP3K6, TREH, CFAP96, LSR, PAK6, CSNK1E, HDAC8, COMMD3, LCLAT1, CHCHD4, SMUG1, ZNF185, SPATA6, SFXN5, CS, WDSUB1, RARS2, ZDHHC13, GKAP1, GNG13, DMPK, NUDT4, EIF4G1, ZDHHC20, DRAM1, TCEA2, PIBF1, PANX1, KIFC3, ACOT9, CLCN2, NUBP1, MPHOSPH9, ANP32B, ATP5MK, STAU1, SCARF2, TBC1D23, LRP12, DENND10, ATE1, ZNF821, RHOC, INTS12, JAG2, STRN3, ZHX3, CAMSAP2, NUDT7, RNF146, TSACC, AKT1, ANKRD28, PTMA, IFT140, ZDHHC4, ZNF189, NR6A1, MEGF8, TMEM14B, TBC1D7, DNAJC25, ADGRE2, RLBP1, NOD2, GIGYF2, PPCDC, CALB1, NOTCH2, FOCAD, ANKRD36, ZNF213, ZNF83, LSM14B, BICD1, SLK, TRA2A, MPPE1, ZNF618, TRPM2, QSOX2, EOLA1, ATP8B3, ARGLU1, IRAK4, GREP1, PAM16, FASN, VPS39, NFATC2, CCDC50, C1orf35, RHBG, PTPN12, TSFM, CCDC74B, GFM1, CLEC2D, MTRF1L, ETFA, PRG2, AGTPBP1, INO80C, FLNB, SLC23A2, CYP4V2, TKFC, CDKL3, PDZD11, PRMT5, MRNIP, UNC5CL, AGAP3, NFATC1, RBM42, ETV4, ADGRB1, BAIAP2L1, BCAR3, ZSWIM8, HSF4, SLC35A3, WIPF2, NAMPT, PHKA1, U2AF1L4, NUP58, DIAPH1, DIP2A, ERBB2, RB1CC1, ANKRD26, TXNRD1, LMX1B, KLK10, C11orf65, FBN3, YARS1, SCLT1, SYT1, HMGA1, CYP27B1, ERLEC1, NAPRT, THOC5, GSTM4, FAM171A2, SLC52A2, NOSTRIN, ADRM1, TRPV1, PPP1R37, HELB, INTS6, ARL6IP4, ZSWIM7, AFDN, DTYMK, FRMD6, ELAC2, IL12RB2, ATG2A, FBF1, PPIL2, SLC25A30, PET100, NME4, HSD17B1, DMTN, CD164L2, ZNF446, NOTCH3, ZFP62, BOD1L1, CACNB4, NOP16, MPC1, ZNF227, ITIH4, RHOA, PSTK, POFUT2, UBE2Q2, TTC21A, DGLUCY, QRICH2, ZFAND4, ZNF143, SSH3, CPSF4L, PREB, LCA5, IFT27, MLXIPL, CEP95, ADCY9, STX4, DNAH14, DRAM2, NUF2, ADCK5, WDR45B, TBC1D9, EVA1A, ANK2, FAM3A, SLC41A3, TMEM91, DENND2B, BTN3A2, IRF7, SS18, CTNND1, BRWD3, PIGA, TMBIM6, SMG7, NBPF9, GRB10, POLR2J3, GOLGA8B, SCARB1, ASAH2, HDAC9, PDPK1, PMS2, UBE3B, G2E3, SLX1B, INPP5E, GUSB, ZCCHC17, NDUFAF6, CACNA2D2, TRMT2B, PGF, SCGB2B2, SLC25A10, OPTN, RUVBL2, ABTB1, METTL21A, TATDN1, NFATC4, SHOX2, MYO9B, SPIDR, SH3D19, PI4KB, POGZ, PIF1, ATXN1, GPRASP3, HJURP, ZNF461, TLK2, CAD, ST3GAL6, ZNF395, CCP110, METTL8, SIMC1, GTF2A2, ZNF133, THSD1, METTL2B, MTCL3, BCL2L12, LSM7, SNRPA1, MYNN, STRADA, CEP250, TEDC1, FAM228B, RAPGEF1, SLC25A1, PRKRA, OCIAD1, POLM, SSBP3, AP3M2, COP1, BICD2, PRDM4, ZNF302, ZNF146, ERO1B, ZNF160, CAPS2, CDCA2, INTU, LDLRAD4, NT5DC4, ACBD5, ZNF695, ARID4B, NSRP1, GPR155, CORO7-PAM16, ELOC, PRR13, CDK14, UBL7, RPS6KL1, PTGR1, FOXP4, FRAS1, CLASP1, LMBR1L, SLC9A5, F8, PARP9, GRINA, SYNRG, CRACR2B, SMAD5, ARMH1, MAN2A2, TFAP2E, NECAB3, GLS, MACF1, SLC38A1, SSR2, MAPK8IP3, RCCD1, SIRT6, ADAM8, CYP20A1, RBIS, SLC44A3, ZFP30, RTCA, ACP1, BCL11A, DHDH, KLHL5, IFRD2, GALNT6, ALG3, PRPF19, CLHC1, KLK5, MFAP3, FUZ, IRF3, U2AF1, FAM234A, C15orf40, ZNF772, ST3GAL5, TMEM107, PXN, FCHSD1, IL32, HDIP1, ZNF106, FAM107B, B4GALNT1, ANKRD29, PRUNE2, NUP98, CABIN1, MYO15A, PTK2, MED31, TPD52L1, PHLDB1, GTPBP10, RAB34, HAPLN3, ZNF268, KCTD7, TMEM175, TMEM231, CASP4, SMPX, ATP13A2, SPG7, CLTCL1, SBF1, GLS2, MRPL43, SLC2A9, MRPL42, GEN1, FLYWCH1, ICA1L, CDKL1, MBTPS1, CENPT, SNF8, ADAMTS15, TFR2, TMEM52, PPRC1, SULF2, CHPT1, TATDN3, ACCS, ZNF692, SNX25, PCGF3, EIF4E, WSB1, GNPDA1, RNH1, KLC1, ZCWPW1, PRXL2B, NIPA1, NONO, ARRB2, PSPH, ZFX, CLBA1, EPS8L2, OVOL2, MFAP2, FBXW11, KIAA1191, TTLL11, SMPD4, RASAL2, CEP20, CYLD, CCDC91, GDA, HTRA2, NUMA1, ANO9, CCT3, DNHD1, WNK1, PCTP, KLHL12, RPAIN, FNBP4, MFF, CHD8, LYPLA1, ALPK1, SPIRE2, PCM1, SMC6, PPFIA4, OXR1, IDH3A, UCK2, IFT80, TRERF1, NRP2, EMID1, MAP2K5, SPAG1, DDX54, PRR5, ORAI2, ARHGAP4, MSANTD2, PLBD2, TMEM39B, CFAP92, ZBTB20, MAP2K3, CREB5, METTL4, TMCO4, KCNAB2, SUPT20H, DDX11, S100A4, PRKAR2A, FAM227B, SLC66A3, RAPGEF2, ZNF649, USP10, NUDT17, LYPLAL1, FAM193B, PASK, ANKMY1, FLNA, THUMPD3, PIP5KL1, HNRNPC, METTL5, CCDC57, PARP6, ZNF202, EEF1D, KMT2D, SLTM, DENND1C, ARMC8, PLEKHN1, FCGRT, ZNF254, TBCK, PLEKHA6, C1D, ELF2, FBLIM1, MILR1, ESYT3, PFDN5, PLA2G4B, FBLN7, DRC8, ASPH, P4HA1, TCEAL8, PTBP1, CD163L1, CCT8, RFC2, CCDC18, SLC25A17, RPL22L1, DOCK1, HSD17B14, TAF1, R3HDM2, TIMM23B, NDUFC1, TBC1D19, SH2D4A, AGAP4, NTPCR, PLEKHA7, RBM3, SNRPE, RTN4, HIC2, TCAIM, AFMID, CNTROB, DDX42, RAB1A, TNNT1, COBLL1, RC3H2, HSF2BP, RNF32, LIN9, LARGE2, SAE1, FBXW10B, STX2, RNPS1, NSUN3, SLC16A4, COBL, CNIH4, CNNM2, CATSPERE, TM9SF2, DET1, MOK, ATG12, FNBP1, ZNF41, P4HA2, RNF7, GPHRA, ELMO3, NIN, NAPSA, HDLBP, AKT2, HMBOX1, SLC25A29, NISCH, ERCC1, TP53BP1, SRSF5, NUP62, WDFY3, TSPAN14, HDAC7, CBX4, TPM2, MTM1, NFAT5, ANKFN1, MPDU1, PSTPIP2, FYN, RHOU, ATP2C1, MPV17, SHMT1, TMEM40, KRT80, TMEM127, SLC25A39, OSBPL7, SLC25A33, PABIR2, ULK4, SLC16A6, RASGRF1, ATP6AP2, CDK4, ESAM, RPS19, SFMBT1, NADK, RPS3, OGFOD2, TMC6, AKR1E2, EIF2AK4, MCTP2, ABCB9, ZNF350, KIAA0586, CEP57L1, TVP23C, CARMIL2, OVGP1, AIG1, CC2D1B, ZNF789, ARAP1, PML, TVP23C-CDRT4, SLC25A41, SPTBN4, MRPL9, GUF1, RPN2, INVS, PKMYT1, NEDD8-MDP1, PABPC1L, UQCC1, AXIN2, ATP6V1C2, HAGH, CEP164, JMJD7-PLA2G4B, ZNF584, TACC2, TMX2, IDH3B, PIAS3, ATP6V1H, GADD45G, SLC29A4, ZNF585A, SPTBN2, PODXL, EIF3L, SELENBP1, WDR62, ARVCF, ZBTB48, PGPEP1, NFKBID, CD8A, ZNF232, APTX, JADE2, TMEM143, COL27A1, CD59, OSBPL5, NCBP3, BPGM, CFAP251, OSBPL9, ANAPC11, ZC3H18, NICN1, SNUPN, GLI4, NRF1, RELCH, MXRA7, LDHD, MVD, HSD17B4, OTX1, NPHP4, AUP1, FHIP1A, CTBP2, POMT2, LIG1, NOS1AP, CMTM7, PUF60, ECT2, HIRA, WBP2, KPNA1, HEMK2, ITGAV, D2HGDH, ZFPL1, STIL, COQ3, SPOCD1, IDE, RPP38, NUDT1, TMPRSS4, KATNIP, ATP7B, MDM4, MTMR14, OGDH, RRP12, GATD3, SLC26A6, ST7L, TRIOBP, MKI67, DTWD1, NQO2, NAPB, IRF6, CCNP, TSEN15, HUWE1, RWDD3, ABI1, SLC22A5, RERE, KRABD4, PTS, IRAK1, SENP7, HIVEP3, EPN2, SYNE3, ASTN2, CNIH2, ZNF121, EPCAM, RAD51D, FKTN, ESRP1, SYBU, ANKRD6, AKAP8L, MRPL48, ZC3H13, S100A6, C2CD5, MCF2L, MAP2K4, LAT2, ADIPOR2, COQ8B, RPS6KC1, SNRNP27, PKD1, SYNE4, CDCA3, TRAF4, UBXN11, MBD1, ARRDC1, MYO18A, KIF12, PHC3, SLC7A7, EZH2, GCSH, UBE2F, TASOR2, HSD11B1L, EIF3A, PPIP5K1, RAD52, KANK2, PHF11, ABAT, HPS5, ZFP69B, NINL, SLC10A7, TP53I11, CTDSP2, ARHGEF1, NBPF1, BLTP2, CEACAM19, KLHDC9, TMX3, TRMT11, MRPS10, EFNA1, PDE9A, KLHDC4, HMGB1, SOCS7, BFSP1, CCDC77, CEP290, P4HB, CEACAM1, PILRB, TUBD1, POLB, RABGGTA, GSR, KCTD21, POLK, NSD3, IGFL4, SBF2, CFAP74, COX6C, NBPF8, SPACA6, CENPX, FANCA, ILKAP, GRN, AURKA, ZNF35, ZFAND2B, CUEDC1, MACC1, ITGAM, KIF9, CD44, ANO10, HPN, PISD, CAMTA1, CPT1C, DCBLD2, PDE8A, ADD1, POR, HECTD1, IFT122, ABL2, UGT1A6, EDC3, PHF7, IMMT, PGAP2, GIT2, SS18L1, NMNAT3, DENND3, DNAJC7, SAMD4B, SLC4A7, ELAPOR2, CDC25C, THAP3, NUBPL, PPFIA1, RNF121, AAMDC, ZNF558, ZNF79, STAP2, MEF2A, NADSYN1, GSTO2, TTC8, RNF38, ING4, NGLY1, SEPSECS, NFIX, KIF19, MAP1LC3B2, MAN2B2, ING3, FRYL, IFTAP, ZNF706, SHFL, PLCB4, C2orf42, CFAP119, CYFIP1, TLE1, ABHD11, ZNF506, SLC29A1, TIRAP, MGAT5B, SIKE1, ANO1, ELP2, YDJC, GLB1L, TRMU, KRT83, NEDD4, SH3YL1, WDR19, MAPK11, CCDC32, ZNG1F, ASCC2, METTL6, NMU, RILPL2, TPMT, DCXR, MSRB3, MAP4K4, TRNT1, GUK1, GPAT2, MPZL1, EIF2AK2, FBXO25, ENTREP2, MIPOL1, ZNF620, TMEM63A, YBX2, PTBP3, ZNF816, CD40, TTL, TMCC1, ADAM22, ZNF34, COMMD10, KLRK1, NDUFA8, RAD23B, DARS2, PITPNB, PPP2R5C, CYB5D1, SLC17A9, PYGL, MYO15B, RBM6, FBXL6, SLC25A36, THBS3, KPNA5, ZNF333, NDUFAF7, HPS4, AGBL3, PCLO, MYRF, FAM222B, TRAPPC2, C1orf159, KANSL3, KIAA1217, CFAP70, ZBED11, LARP4, RBM23, MAZ, MAGI3, CIP2A, FLT3LG, PGGT1B, DNASE1, YAF2, SEMA4F, ACAD11, HACD1, C19orf44, YWHAH, ANKRD23, APBB3, FHOD3, CAPRIN2, ZFP90, BRPF1, BOC, PMFBP1, GABRD, DDX5, USP43, NEIL1, RACGAP1, LTBP3, SZRD1, GIPC1, AACS, TMTC4, ZC3H8, MOB4, DEK, POMT1, OTUD3, DBI, NDEL1, SYNGAP1, SLC66A1, G6PC3, BIN1, MRE11, ADAMTS10, FKBP1B, CNOT2, NOL3, DCTN1, ELOVL1, PRC1, DYM, MEGF6, ZMYND11, PEAK1, NXPE3, QTMAN, PQBP1, GAA, MROH8, RFFL, ARHGEF40, MTO1, MCOLN3, CCDC88A, FGFR2, FAM156A, ALG13, CELF6, SYTL3, KIF3C, GRAMD1B, NAA40, RHBDL3, HSPBP1, PPP1R12A, INO80D, SCMH1, DBF4B, RNF167, DOCK7, TARBP1, ITGAX, ALOX12B, BRD9, COA8, SLC44A2, PRPF39, TET3, ATG13, CCDC24, ESYT2, SOS1, ADPGK, TGOLN2, GAPVD1, TXNL4A, FAM24B, DNM1, HLCS, KRT7, CAST, ANXA11, CYRIB, GPS1, FAM81A, CD99L2, SNX11

Column: mmc3.xlsx-Downregulated_genes-gene_id
Caption: Table S3
Genes (968): DBT, GEMIN6, TIPE3, FGFR2, TMED2, MXRA8, CYB5B, ACADSB, ADCY3, EPAS1, CORO1A, TMOD3, IMMP2L, ALOX5, ABCB10, RAD54B, MAP3K5, CFP, RTN4RL1, ERFE, C1R, PRMT6, LMNB1, PTPN1, TMPRSS4, WDHD1, RFC4, MKI67, STIL, CLOCK, TLE6, NEK5, KITLG, TLCD3B, TTC21B, PLA2G4A, SH3PXD2A, SMTNL2, RPA1, ASPNAT, NDC1, KIF24, SLC66A3, RRH, TIMELESS, FOXM1, PTPRK, PXYLP1, RASGRP2, B3GAT3, EBF2, SLC25A34, PSD4, ACCS, CKAP2L, TRIM45, EEF1B2, FBLN1, PRPF4, FZD4, ODAD2, SLC43A3, EXPH5, EBPL, FAM117B, LFNG, PRODH, ZFP36L2, ANLN, PARVB, RPS25, PRKACB, PIGX, LRRC20, MANBA, HASPIN, ACTR2, ANKRD22, ASIC1, FCF1, POLE, RFC3, FANCA, TMSB15A, SAMD13, C1QL4, CDC45, INSIG1, TRERF1, TTK, LOC102724594, C3orf80, LRIT3, SLC7A2, SHANK3, CMPK2, SNED1, IGSF9, MOCS2, CHTF18, ZMYND11, DUT, CCNA2, GPR15, ERMP1, PODXL, RAB26, SUPT16H, OBI1, GDAP1, PKIA, TNFRSF19, SELENOI, DCPS, CHAF1A, NCAPG, ABRAXAS1, DCAF11, DNER, ANKDD1A, FOXL1, MTERF3, SYT13, SOWAHA, PANK1, HMGB3, ADAMTS6, PER3, EXOSC9, DOCK1, SPAG5, ZNF488, KIF20B, MARS2, ICAM5, POLA1, PBK, RIMKLA, STEAP2, LEMD1, SPCS2, ZNF695, HELLS, CKMT1A, NEURL1B, CDHR2, MRPS27, OLFML2A, LMNB2, DUSP6, CYBRD1, SORD, ME2, ADRA2B, CENPU, KLHL42, MCM5, MBTPS2, NTRK1, MOB3B, ANKRD18A, ONECUT2, POGLUT3, KCNH3, BRCA1, CENPH, PCSK9, IGSF9B, RNF144A, PJVK, EEF1AKMT1, LRIG3, PRPS2, ESRRB, HRK, ZNF85, PMS1, PLCG2, CHRNA3, SAMD12, KIF18B, PPARGC1B, IFITM2, RHBDL3, XPO1, AKR7A3, MCOLN2, NEIL2, MSH6, ARHGEF39, PRELID3A, FGF18, ENC1, IZUMO1, OXCT1, ARK2C, OR51M1, MCM7, ADGRA2, LYRM9, DNAJC6, FAR2, PTH1R, DLX1, SARDH, P2RX7, LANCL1, DDX60L, CCDC150, SPTBN2, FH, GPR83, HDAC4, RTKN2, SUSD2, HAGHL, POLA2, BPHL, CFAP418, TGFBR1, FIRRM, RBL1, CEMIP, WDR35, BARD1, TFCP2L1, SLC25A40, LYPD6B, LDAH, SEC22C, MELK, TCOF1, DRP2, RAD54L, KHK, VASH2, ACOX2, RAB37, DNAH11, E2F7, CDC6, ZNF704, SAXO4, GSTCD, PAICS, DLGAP5, ARHGAP33, SERBP1, MRPL23, MCM6, GRHL3, RASGRP4, KIF2C, ERMARD, CHEK2, PLCE1, H6PD, CDCA3, ITGB4, FAM20A, SNTB1, CENPE, GXYLT2, EFCAB11, PAQR6, MRAP2, IGIP, CLSPN, CSPG4, PDE4D, CAMK4, E2F8, LCLAT1, FRZB, RPIA, SLC44A1, KNTC1, P2RY2, CRACDL, SLC25A48, ADH6, SEPTIN8, UBA7, NKD1, ENTPD1, CKMT1B, PASK, ZWILCH, PECR, PLCD4, HSD11B2, CLEC2D, LRRC8B, YAP1, WNT10B, MRPL35, TINF2, KCNC1, ZNF497, DNPH1, BUB1B, SYTL2, CENPF, CNNM4, DIXDC1, SGO2, RSL24D1, EVPL, CD320, PSIP1, CR2, MAD2L1, PM20D2, BRI3BP, HSD17B6, EIF1AX, MYB, WDR62, NEMP1, AHCY, CENPK, LOC124900286, SRPK1, ALDH4A1, TMEM64, HACD2, OR51I2, FASN, CENPC, SEMA3F, MCM10, CCDC125, LIMCH1, LHX2, IL17RD, PKDREJ, HOXA13, ADAMTS15, RUMY4, CPNE7, IRAK4, TK1, FAM169A, PDK3, RET, ZNF724, JADE1, CLTCL1, CYP2E1, GRAMD2A, TRAF5, PRELID3B, GJA1, WNK2, TP73, ZDHHC13, THNSL1, PCYOX1L, CYP24A1, ENHO, ZGRF1, RBBP8NL, SIAE, OTUD3, KRT36, OXTR, ORC6, FAM111B, EHHADH, PFKFB2, NEDD8, FHOD3, DMBX1, VDAC1, RPL7L1, CILK1, SYNM, COA5, DHFR, CBX5, MACROD1, DEPDC1B, MCM3, GNG13, TMEM218, SMARCA5, CDC20, RUFY1, FOXO6, CFAP43, NDC80, CMYA5, D2HGDH, PSME1, PRKAR2B, ADGRV1, RAD51AP1, HS6ST2, SPOCK3, KAZN, LZTS1, PSRC1, PHF6, IFT57, TTC12, NUCKS1, TNFRSF13C, TACC3, SLC22A31, SPATC1, PGAP4, SEC14L4, AUNIP, BSN, GCSH, ABHD14B, STRIP2, HADH, DEPTOR, ELF5, NT5DC1, PTCD2, B4GAT1, NCAPD2, TMEM97, PCLAF, PCDH7, RGS5, SEPTIN3, AP3M2, HMGB2, C14orf93, GEN1, RFPL2, CCDC138, CCNE2, TIGD4, SMC4, PRKDC, FANCI, GPAM, RFWD3, SLC4A8, PMEL, SORL1, KRCC1, DHDH, INCENP, CYP2U1, PAQR8, CCM2L, RNF187, RFC1, SLC38A1, PDE4B, ALG10, SULT1A2, CD33, UTP20, C5orf34, NAT14, CDC25C, CACNA1D, H4C1, TMEM129, KBTBD6, ERCC6L, TMPO, CLMP, FSBP, PDE6D, SYNE2, MCM8, CCDC25, TKFC, ABHD17C, POLR2M, CHRNA5, TRIM9, DEPDC1, RAPGEF5, LYAR, DDX60, TMEM144, HTR6, NMNAT3, LRP8, TLCD3A, CDC25A, STARD8, PNPLA5, IDH1, NFASC, CD72, DNAH6, MAP1A, TMA16, E2F1, MDH1B, PDP2, SEPTIN6, NUDT1, TMEM132B, TNFSF4, ITPRID2, DDIT4L, KIF20A, SFXN2, OMA1, GSTM4, CEP152, TRIM46, ZNF273, ACYP1, BRIP1, UPK1A, IPO7, CENPQ, MRTFB, FANCG, KIF14, KIF19, DDN, LEPR, NMU, IGDCC4, NLRC5, WRNIP1, UNC5A, HOMER2, NUP62CL, C1QL1, DOC2B, SYNPO, SDHAF4, VMA21, SLC35G1, SKA3, LRRC32, HMGB1, IRAK1BP1, MYLK, UHRF1, CDK2, ALG6, SNORC, TERT, KPNA6, ACSM3, PXMP4, BBS10, MBOAT1, TOP2A, FANCD2, NUSAP1, FNDC10, H2AZ1, SRPK3, RGS3, NCAPH, POLQ, GPC4, ARHGAP19, TBCEL, PIF1, MBLAC2, GCAT, F8A2, TMEM278, PRIM1, C12orf75, SPAST, CREB3L4, CLN6, ATP2B4, KIF11, FERMT1, RIMS3, PRR11, BRCA2, CHDH, GTSE1, HPS3, ARHGAP18, LYRM7, KNL1, ZNF124, MBNL3, COPG2, MYO1F, ARL13A, NUP210, LOC112694756, NLRP6, DSCC1, CDC7, TNS2, ENPP1, TFAP4, ZNF367, TRAIP, SMKR1, TBC1D2B, RCCD1, RMI1, KIF4A, CLDN2, EPHA8, RRM1, GRIK4, MAGEE1, QSER1, ALDH7A1, CPNE1, SLC13A4, NARS2, KCNJ12, FANCB, KYAT1, KCNAB2, LRRC58, STOX1, LYPD6, ZNF862, HJURP, TMEM169, LSM11, CENPI, MTSS2, NR2F1, BUB1, KSR2, FNBP4, KIF22, DNA2, TFR2, CDCA7, SLC12A2, CD164L2, AVPR2, FLVCR1, MTFR2, FAM81A, GPR63, GVQW3, MCM4, ESCO2, NCAPD3, SPR, INTS2, ESPL1, PEX5, NUBPL, GPRIN3, SLC39A8, ECT2, SYT7, SLC9A2, ALKAL2, DYNC2I2, BTBD8, ALDH6A1, MPHOSPH9, MFNG, SETDB1, USP13, TRAPPC6A, LRAT, PRIMPOL, BLM, DDX11, POU2F1, MKX, PLK4, SERGEF, UBE2T, C16orf95, CLCN5, H3-3B, CENPA, RRM2, ADAM11, RPS6KL1, SCG2, MPP7, RUMY2, CYP4F22, TARBP1, SACS, FECH, ANKLE1, RUNX3, KCNQ4, SPTB, NUF2, TONSL, IQGAP3, HMMR, F2R, BTNL9, CRYL1, PAPLN, EDNRA, ZBED2, PSMC3IP, RDH5, TYMS, CCNG1, TAB1, C2orf72, LY6D, ARNT2, LRRC45, SRCIN1, TRAP1, ENOSF1, SLC60A1, TMEM200B, BMAL2, SUCLG2, LOC102724159, LSM14B, SCNN1A, GSS, CDT1, POLE2, NHSL1, CPOX, CELSR2, NMNAT1, DHX58, C18orf54, PACSIN1, GAS2L3, ADORA1, HMSD, NFE2, KIAA0040, POLR1G, CSNK2A2, ALDH16A1, AKR7L, ZNF519, SPC24, PFAS, BIRC5, TCTN1, AXIN2, S100A5, TTC39B, EFCC1, ALOX15, RAB3A, MKRN2OS, EMP2, ARL17A, KICS2, CHAF1B, WDR76, ZBTB37, ARHGEF28, BCL2, RAD50, GINS4, SMC2, CMTM4, GINS2, SHCBP1, RIBC2, SUSD4, NT5M, NUDT15, NOPCHAP1, PHF13, CDCA2, CTSH, PRRT4, KCTD3, RASSF3, KIF7, CEP78, RFK, EXO1, ASPM, FKBP5, RAD51, TXNRD3, SIX1, ARHGEF9, LRRC37A3, OGDHL, CCDC3, NELFA, OAS3, PHLDB2, XRCC2, GNG7, ALDH5A1, LDLRAD3, PIMREG, CGNL1, SLC25A30, TNS4, FRY, CCDC34, KLF15, PLK1, IL17RB, CNOT9, PPFIA4, DCAKD, ORC1, CLYBL, ENAH, TICRR, MMS22L, TBX1, MTARC1, NFIB, ADGRB2, GABRD, CRYBG1, ACADS, CTSV, CIT, B3GAT1, EPN3, KIF15, LRRC26, CCDC74A, LRRK1, AMOT, TROAP, BARX2, PLIN5, ERVMER34-1, ATAD5, UNG, SRGAP3, ACAT2, FBXO4, FTCDNL1, ZNF510, PIGZ, GARNL3, CBR4, CD8A, OIP5, ADAM19, NECTIN3, JPH1, CA9, LGI3, GEMIN4, CCDC184, CDCA8, MTHFD1, PI4K2B, RABGGTA, LDHB, YWHAH, RAB11FIP4, CNTRL, TBC1D31, LRRCC1, TRIM66, WWOX, NRG2, RFC5, ANK3, RFT1, TMEM145, ACAT1, CIP2A, CYP27A1, SGO1, CORIN, PEBP1, B3GNT4, AP1AR, SP6, RRAGD, PADI2, AURKB, P2RY1, CAMKK2, CCDC14, MIPOL1, SLC6A4, CENPM, DHODH, GASK1A, ABCC2, PRIM2, GABRQ, BMP6, MSANTD4, ASB13, ZWINT, DDIAS, CDK1, TMT1A, SLC44A5, SULT1C2, NCAPG2, MTAP, NEK2, KIF23, H2AC14, CCNB2, C2CD4C, FRRS1, UHMK1, ACACB, FIBCD1, POC1A, KIF18A, MCCC1, ZFP14, ITGB3BP, S100A6, SMARCD2, RMDN1, GRIN2B, LRP4, TRO, KBTBD7, MAT1A, STARD9, DTL, MNX1, KIF21B, GGCT, DPYSL5, GINS1, LINGO1, CDK18, KCTD12, TSEN2, NTAQ1, IL20RA, PKMYT1, GNPNAT1, SCD, STAC3, DRC11, EME1, GRB14, MCCC2, UBQLN4, DBP, SDC1, GSTO2, GNAZ, ANO1, MCM2, SSX2IP, UBE2C, KIAA0586, LIG1, ELMOD2, EPPK1, TSPAN7, LOC389831, LRRC75A, PRUNE2, ATAD2, CDCA5
